Paper: PMC3418304
Source: Rummagene, which extracts columns of genes from supplementary tables. Genes are given as human symbols even where the study used another organism, and not in the table's order.

Column: 3079.nxml--Promoter_construct
Caption: < 0.05, whereas cotransfection of the DNA-binding-deficient mutant FOXK1 (H355A) showed no significant change (**Table 1**)  Luciferase assay p valuesGSDMDDHFRACAP3Cep72aRPS6KB1TFDP1Parp10
Genes (5): ACAP3, DHFR, GSDMD, RPS6KB1, TFDP1

Column: supp_E11-02-0170_mc-E11-02-0170-s0T3.xlsx-Sheet1-Unnamed_1
Caption: Supplemental Materials
Genes (45): ABCA7, ABCC5, ACAP3, AFAP1, AGPAT3, ANP32E, ANTXR1, AP3D1, BAIAP2, BTNL9, CALD1, CCN4, CDC27, CEP70, DHFR, EFHC1, GAS6, GOLGA8B, GSE1, H2AC6, H4C8, IFNAR1, JADE2, KIF23, LTBP3, MBD4, MET, MRPS18B, NCS1, NFIC, NPAT, NUFIP2, PPP1R10, PRR5, PTMS, QRICH1, RERE, RHPN1, RUNX1, STAT5B, SV2B, TUBB, TUBD1, TYMS, ZBTB7A

Column: supp_E11-02-0170_mc-E11-02-0170-s0T4.xlsx-Sheet1-Unnamed_1
Caption: Supplemental Materials
Genes (226): AARSD1, ABR, ACTN2, ADAM9, ADCY8, ADGRD1, ADPRHL1, AGAP1, AGBL5, AK3, AK8, AKNA, ALDH3B2, ANAPC15, ANKH, ANKHD1, ANKRD29, AOPEP, ARNT2, ARSA, ARSG, AXL, BAIAP2, BAIAP3, BBC3, C1QTNF1, CACNA1A, CACNG2, CAMK2A, CCDC142, CCDC88C, CCT3, CD99, CDC27, CDK2, CHPF, CHRM2, CLDN14, CLEC16A, CLIC5, CNOT3, COL23A1, COL26A1, COPG1, COTL1, COX18, CRMP1, CYBC1, DCTN2, DDX19B, DDX41, DESI1, DGKA, DGKG, DHRSX, DHX30, DISC1, DLGAP1, DNAAF5, DNAH14, DNAJA3, DVL1, DYSF, ECPAS, EP400, EPHA8, ESYT2, EXOSC4, FAH, FAM178B, FAM234A, FAT3, FAU, FBXL16, FBXL19, FIBCD1, FOXK1, FSTL4, FXYD4, FYTTD1, GAK, GALM, GAS6, GLIS1, GNG7, GRK1, GRK5, GRM4, GTF2IRD1, GYPC, H2AC6, H2AC7, H2BC12, H2BC5, HEATR6, HECTD4, HELZ2, HNF4A, HSPBP1, IFNAR1, IFT122, IFT54, ILF3, INSRR, ITPK1, KATNAL2, KCP, KHSRP, KIF21B, KIF23, KLHL29, KRT7, LAMP1, LPIN1, LTBP1, LY6E, MAN1C1, MEST, MET, METAP1D, MGRN1, MLH1, MRPL53, MUC16, NCAPG2, NCOR2, NDUFA3, NDUFS5, NGFR, NIBAN2, NINJ2, NLRC5, NME1, NOC2L, NPAT, NRP1, NUCLEOLIN, NUDCD3, NUFIP2, NUP133, PANK4, PCCB, PCYT1A, PDGFRB, PDXK, PDZD2, PEMT, PEPD, PHACTR3, PHF19, PHLDB1, PIN1, PITPNM2, PLAT, POLE, POLL, PPFIA1, PPIH, PPP1R10, PPP1R9A, PREX1, PRPF31, PRPF6, PRSS8, PSMB3, PSMB5, PTMA, PTPRN2, QRICH2, RBBP8NL, RET, RGPD1, RNASET2, ROR2, RPL23A, RPL24, RPS3A, SDK2, SELP, SHC2, SHC3, SLC5A9, SLC67A1, SLCO2A1, SLCO5A1, SMAD2, SMG6, SNX8, SRBD1, STAT5B, STK32C, STXBP2, SYT2, TAF13, TBL1X, TCP1, TFDP1, THAP4, TIE1, TMEM169, TNS1, TOP1MT, TRABD2A, TRIM37, TSPAN9, TTLL11, TTYH1, TTYH2, TUBA1B, TUBB, U2AF2, UBC, UBTF, UCHL1, USH1G, VRK3, VWF, WDR74, WEE1, WHR1, WNK1, WWP2, ZGPAT, ZNF497, ZNRF1, ZSCAN22
